Gene lists read by software from the paper's tables and supplementary files (Rummagene). Names were converted to human gene symbols, whatever the organism studied; row order is not kept.

Genes (5): RXRA, PPARA, RXRB, RXRG, PPARG
Column: tp2017182x1.docx-21-Gene_name
Caption: Click here for additional data file

Genes (6): PPARG, PPARA, GAPDH, RXRG, RXRA, RXRB
Column: tp2017182a.nxml--Gene_symbol
Caption: PPARB/D were significantly downregulated (P<0.05) in individuals with schizophrenia compared with the control subjects (**Table 1**)  List of examined genes and their expression levels in the first and second scalp hair-follicle sample setsRXRARXRBRXRGPPARAPPARB/DPPARGGAPDH

Paper: PMC5639238
